Source: Rummagene, which extracts columns of genes from supplementary tables. Genes are given as human symbols even where the study used another organism, and not in the table's order.

Genes (6): ESR1, BMAL1, PER1, PER2, ESR2, PER3
Column: v1.xml-Table_1-Markers; v1.xml-Table_2-Markers; v1.xml-Table_3-Markers

Paper: PMC11884403
